Paper: PMC9280257
Source: Rummagene, which extracts columns of genes from supplementary tables. Genes are given as human symbols even where the study used another organism, and not in the table's order.

Column: mmc1.docx-0-Gene
Caption: Supplementary data 1
Genes (16): PITX2, TGFBR2, NFIC, IHH, SAP18, AXIN2, HHIP, SMAD4, PTCH2, PTHLH, DIP2A, SHH, DLX2, DLX5, MSX2, DHH
